Paper: PMC10821312
Gene lists read by software from the paper's tables and supplementary files (Rummagene). Names were converted to human gene symbols, whatever the organism studied; row order is not kept.

Column: 12906_2024_Article_4372.nxml-Table_1-Hub_Gene
Genes (10): CCND1 CTNNB1 EGFR ESR1 MAPK1 MAPK3 PRKACA RELA SRC STAT3
